Source: Rummagene, which extracts columns of genes from supplementary tables. Genes are given as human symbols even where the study used another organism, and not in the table's order.

Genes (18): CSPG4, NGFR, TCAP, NDUFB5, RUNX1, TEP1, GAPDH, MYBPH, BCL3, CHI3L1, PLA2G2A, ACAT1, HPN, SEMA6B, SLC25A3, ACSL5, THBS1, CYC1
Column: main.nxml--Gene
Caption: Biosystems, USA. The sequences of the primers used in the experiments are shown in **Table 1**  Primer sequences of target genes for quantitative real-time RT- PCR analysisGAPDHRUNX1SLC25A3BCL3CHI3L1MYBPHACSL5NDUFB5NGFRPLA2G2ACSPG4SEMA6BTEP1AC068506.1THBS1ACAT1CYC1TCAPHPN

Genes (50): IKZF3, UBAP2, TMEM14B, FAM222B, HPN, SLC7A14, RHOXF2, HGS, LAMTOR5, RUNX1, SLC10A6, BNIP3, SLC35H1, TEP1, SAPCD1, EMD, EBAG9, SLC10A1, BAG3, SLC16A7, MRPL45, BLZF1, BAG4, FBXO17, ASB6, KRTAP19-7, ACTMAP, OLIG3, GCC1, ACSL5, NFKBID, CBFB, RETREG3, TEAD2, PFDN5, VPS37C, AQP6, PEX12, SELENOI, SFTPC, TEKT5, UPK2, TEAD4, CDCA4, SNRPC, CCNK, PLEKHA3, CAVIN1, TCAP, TTC19
Column: mmc3.xlsx-table-Unnamed_1; mmc3.xlsx-table-Unnamed_2
Caption: Multimedia component 3

Paper: PMC8138673
